Source: Rummagene, which extracts columns of genes from supplementary tables. Genes are given as human symbols even where the study used another organism, and not in the table's order.

Genes (10): CCND1, MTOR, EGFR, AKT1, VEGFA, SRC, AR, TP53, HSP90AA1, PIK3CA
Column: KBIE_11_1834726.nxml--Hub_Target
Caption: had a high binding affinity with the hub targets that less than −20 kJ/mol (**Table 2**)  The binding affinity values of the bio-active compounds and hub targetsARPIK3CAEGFRMTORSRCAKT1CCND1HSP90AA1TP53VEGFA

Paper: PMC8291799
